Paper: PMC11487494
Gene lists read by software from the paper's tables and supplementary files (Rummagene). Names were converted to human gene symbols, whatever the organism studied; row order is not kept.

Column: bc4c00309_si_001.pdf-0-Page
Genes (6): RPS15 FAU RPS18 RPS29 RPS27 RPS19
